Source: Rummagene, which extracts columns of genes from supplementary tables. Genes are given as human symbols even where the study used another organism, and not in the table's order.

Genes (23): DENND1B, FAM53B, FLVCR2, PLEKHH2, TUBG1, SRGAP2, TCP11L1, ASAP3, BCAR3, CIC, CT55, SNAP47, BBS9, MPP2, APBB2, FAN1, SRFBP1, FAM169A, PDE4DIP, SLC44A3, FBXO7, PIR, TRIP12
Column: 13048_2020_Article_709.nxml--Unnamed_3
Caption: Additionally, circRNA annotations, chromosomal locations, and host mRNA were also determined, with the top **2**  Top 25 significantly up-regulated and down-regulated ovarian follicle circRNAs in Meishan sows relative to Duroc sowsgene symbolC4BPAYBX1SNF8UBE2ZARFGAP3ACSF2PPP2R1BERCC6L2COPS7BOSBPL1ATMEM128RGS22SNRNP40LSG1NKAPPDCD4QKIITGA9BAZ2BATP8B1RAD54BLTN1TOP2A

Genes (23): QKI, YBX1, ARFGAP3, ACSF2, COPS7B, RGS22, ATP8B1, NKAP, BAZ2B, RAD54B, ITGA9, PDCD4, C4BPA, TOP2A, ERCC6L2, UBE2Z, TMEM128, LSG1, PPP2R1B, SNRNP40, SNF8, OSBPL1A, LTN1
Column: 13048_2020_Article_709.nxml--Unnamed_7

Paper: PMC7488758
